Paper: PMC3736178
Source: Rummagene, which extracts columns of genes from supplementary tables. Genes are given as human symbols even where the study used another organism, and not in the table's order.

Column: srep02375.pdf-1-GENE; srep02375.nxml--Unnamed_0
Caption: (TCGA, n = 517 for ovarian and n = 137 for breast) were interrogated (**Table 1**)  Expression profile of antiviral genes from public microarray databaseGENEIRF7IRF9MX1MX2OAS1OAS2STAT1STAT2JAK1TYK2IFNAR1IFNAR2
Genes (12): OAS1, MX2, MX1, TYK2, IRF7, IFNAR2, OAS2, STAT2, IFNAR1, IRF9, JAK1, STAT1
